Paper: PMC8252845 (part 13 of 57)
Gene lists read by software from the paper's tables and supplementary files (Rummagene). Names were converted to human gene symbols, whatever the organism studied; row order is not kept.

Column: mmc5.xlsx-TotalGO-Unnamed_58
Caption: Multimedia component 5
Genes (699): SOCS2, FGG, CTNNBIP1, CREB1, WT1, GAS1, SIRPA, FADD, JMY, SOX2, RASAL2, APOB, POU5F1, PRP4K, ABL1, AGPAT2, PATZ1, GNAI3, PARD6A, CAMK2G, STOML2, ROCK1, FBXO8, BTRC, CACNB3, TNFRSF10B, MYH2, BACE1, FZD6, ILF2, CYP19A1, TFAM, WNT1, AMFR, DLC1, PCGF2, HSPA4, PIK3CB, PSMD10, HIPK1, PPARA, POLD1, UBR5, PRKCE, AHR, TFPI2, TP53, PTK2, RORA, BNIP3, TRAF3, BMP7, TGIF1, HDAC4, MYCN, SEC24D, BMF, CCL1, MMP2, CCL5, PDCD4, NOS3, SMAD2, LEFTY1, RAP2A, HSPG2, HMGB1, SPRY4, SLC2A1, NKD1, RTN4, ATXN1, MAPK14, HOXC13, RHO, SOCS6, TRAK1, MAD2L1, AXL, SHC1, NR1H4, APC, SELE, TNFAIP1, PTPRF, OTUB1, KDR, KRAS, PKD1, MET, TNFSF12, GATA3, MFN2, PROS1, MMP14, LTF, CAB39, PPP1CC, SPDEF, TAB2, TBC1D14, FBXW7, RDH10, MAFB, JAK3, PIM1, GREM1, VEGFA, EDN1, PTPRO, KLF4, BAP1, NOB1, UBQLN1, TGFA, SKI, NAIP, NOTCH2, FOXO1, CDH2, DVL1, PTPN11, UBE2N, NR4A3, SUZ12, TAB3, ULK1, KIF23, BAX, SPP1, FZD7, XIAP, PRKCB, S100A9, CBL, OTUD7B, GSK3B, PROX1, SLC2A4, DMD, CRIM1, FOXA1, JPH2, HDAC2, PDGFA, JUNB, APAF1, RNF2, CDC25A, CCNB1, APOE, LGALS9, RASGRP1, ATG12, FOXC1, HTR2C, RAD21, ITGB8, FGFR3, FSCN1, SOX6, SPARC, JAG1, CRKL, RNF183, MYLIP, BID, AGO2, PPM1A, PDE4B, GOLT1A, PDGFRA, RAP1B, MUC1, BRCA1, JUN, MLH1, SMAD3, CD24, ARPC3, CDKN2A, IRS1, CAPNS1, RPIA, HDAC1, CARM1, TSG101, SMO, MSLN, NID1, ANAPC1, MYO1D, SLC1A1, XRCC5, PDGFRB, CCL2, VDAC1, STUB1, NASP, SGPL1, LHCGR, RAB24, BECN1, NOTCH3, NCOA3, AKT3, PIK3R1, FGFR1, SCARB1, INHBB, GLUL, EP300, EIF2S1, IKBKE, ERBB4, FGB, SLC6A3, TRIM24, RRAS2, THBS1, ANAPC16, INPP4B, LIMK1, CBLB, CYP2C8, IGF2, JAK1, MYLK, PPARG, ITCH, MAP2K1, JUND, PTGS2, CUL2, BMP2, JAK2, TP63, YWHAZ, BTK, ERBB3, CDKN1B, KPNA4, MEIS1, SLC22A3, IRS2, NTRK2, IRF7, PKD2, MTSS1, ATM, HDAC6, CHEK1, CXCR4, KLF2, RB1, FCGR2B, PPIB, PRKCD, HOXA7, RAB10, MAPK9, BCAR1, FZD5, NLRC5, CCNT2, SLC1A2, ESR2, CCR6, COL1A1, MCM2, SMURF1, RAB13, EPAS1, ARID4B, RUNX3, FAF1, RAB12, RERE, TNF, LOX, CTNND1, RORC, RXRA, PTTG1, OSBPL6, LGR4, CREG1, BCL9, LEF1, ANO1, IL13, ZFPM2, ANXA1, ITGA5, HMGB2, EGR2, STAT3, NPC1, STAT1, ALOX5, MAP3K10, ZNRF3, ILK, MTPN, SNCA, CTNNB1, CKB, PBX1, ING4, BSG, SP1, CDK1, NCOR1, NTN4, MCL1, BBC3, PLK1, GCM1, ILF3, CXCL12, TERT, AR, VEZT, CAV1, CDKN1A, DDR1, ELMO2, TCF7, EGFR, FBXO31, CA2, APP, CENPF, CDK2, NRP2, RAB14, HIF1A, PXDN, MTTP, SERPINB9, SECISBP2, RHEB, TCF7L1, PCNA, LAMC1, FMR1, GRM7, VCAN, BCL2L1, PON1, HPSE, UBE2A, PAK2, PRKCH, TBK1, NCOR2, TNIP2, SLIT3, AGTR1, IGF1R, OXTR, CORO1A, CYBB, HNRNPU, NRAS, CRTC1, WNT3A, ADCY9, DMTF1, ID2, P4HB, IL6, BCL2, TNFSF11, RHOA, SIAH1, TCF3, TBPL1, BMPR1A, PRKAR1A, EGF, DERL1, BNIP2, RHOB, ZEB1, ZEB2, MECP2, CXCR2, CCNF, GNA13, SOX4, TAF5L, DTL, DYRK1A, RAF1, FURIN, ARID3A, PPIF, DGUOK, PADI2, GAPDH, NR2E1, GFRA3, IL12RB2, SIRT2, CTCF, HSPA8, LRRC59, IGF1, FZD3, FOXG1, IFI27, PCK1, EEF2K, PRDX3, TGFB2, FOS, STAT6, TLR2, TNFAIP3, BMP6, LIF, HOXB7, BTG2, PDGFC, CDKN2B, FOXF2, LATS2, BUB1, RDX, NKX3-1, FGF8, MEF2C, DDIT4, YY1, TSHZ3, CCDC88A, PIAS1, CDC42, PBRM1, LRP1, ICAM1, SNX6, TNFSF13B, HDAC9, MCM3, FGF7, ATF6, EPHA5, PRKDC, PRKG1, IFIT2, SETD2, ARNT, CDK6, NBN, NPTX1, MAPK7, DLL4, KAT2B, IRF1, MYC, NTF3, ONECUT2, HTR1B, ERCC2, ENG, IL10RA, IQGAP1, NDRG2, L1CAM, HNRNPD, TYMS, ACTG1, HSD17B1, E2F1, INPP5D, AGO4, ABCG2, RAC1, MTOR, FASLG, PDCD10, GADD45A, CXCL8, NFYC, SLC5A5, TGFB3, TLR3, WNT7A, ZFP36, IFNB1, UCP2, PDGFB, MAP4K3, IGFBP2, PTPN1, GJA1, TFAP2A, IL17RB, HNRNPA1, RAPGEF2, CASP8, S100A8, IL10, ARL6IP5, BCL6, RBBP8, GOLT1B, RAB11FIP1, YAP1, ATG9A, SEMA4D, ARPC5, LDLR, NMI, ARIH2, FOXM1, HOXB5, CSF1R, SMARCD1, PIK3CD, GPC3, MAPK8, TGM2, ABL2, CCL7, SFRP2, ATF4, NUMB, PER1, SPI1, TP53BP2, VAV3, DNM1L, GNAI1, ALK, HMGCR, RAB5B, CD44, NANOG, CLDN1, PRKD1, COX18, PAK1, SIRT7, VPS4B, MTA1, CLOCK, MBNL2, TICAM1, CEBPB, CSNK1A1, CAMK2D, PTK2B, YWHAG, BRCA2, ACVR1, RASSF2, MBD2, MDM2, NCOA1, RAX, TLR4, IKBKB, PPM1D, ID1, ARHGEF2, SRF, MSH2, TACSTD2, SFRP1, MMP16, TJP1, NTRK3, ACVR1C, SYK, MITF, ERBB2, MAP3K5, KDM3A, IRF4, SERPINE1, KIDINS220, TRAF7, YES1, PIK3R2, CD276, TLR7, MECOM, RPS6KB1, ACTR2, H2AX, CLU, SPRY2, HADHB, RPTOR, SLC6A4, CCNG1, ANG, BCL11A, PLAU, TPM1, ARL2, BDNF, CCNE1, SKP2, ITGB1, UBA7, TIAM1, NOX4, DLL1, CDK4, NOTCH1, SOCS1, MAPK3, WNT4, IL4, MAP2K7, FOXO3, DNMT3B, VHL, VAMP2, IL12A, IL1B, ACKR3, HRAS, SRC, ATG4D, TIMP2, DRD1, PDHA1, MMP3, CCR1, NPNT, MATR3, NR3C1, STK4, NF1, MYD88, TACC1, INSIG1, TP73, HES1, TGFBR2, PCDH9, TIMP1, PRKCZ, GPC5, CTHRC1, PIK3CG, KIF1B, EED, KLB, SREBF1, PURA, CD40, ATP5F1B, LLGL1, TRIM32, HNF4A, FBN1, IDH1, BMPR2, ZAP70, STAT5B, PIK3CA, MAP2K3, AKT1, RELA, IL25, SH2B1, NFIB, DR1, PTEN, ELAVL1, SOX9, TRAF6, EZH2, SNAI1, RET, STIM1, SMAD7, MEOX2, PRDX1, FLOT1, TGFBR1, PIK3C2B, HOXB8, MAGI2, CDH1, S1PR1, ADCY6, PLAUR, LAMP1, REG4, FASN, EGLN1, ESR1

Column: mmc5.xlsx-TotalGO-Unnamed_59
Caption: Multimedia component 5
Genes (677): IQGAP1, TNFRSF12A, EGLN1, MEOX2, IFNG, MLH1, FBXW7, SLC6A3, METTL3, MMP16, HSPA8, PAK2, TGIF2, APP, SLC2A1, MEF2C, RPTOR, CCND1, CISH, TICAM2, GATA3, EFNA3, GPC3, JUND, GALNT7, IGFBP5, TSG101, VPS35L, NCAM1, SULT1A1, TUSC2, PAK1, BMP6, EEF2K, UBE2A, BTG1, CTHRC1, S100B, KRAS, ITGB1, CLU, HNRNPU, ATP5F1B, VEZT, GRB2, LRP1, MYBL1, TSHZ3, CLDN1, PRKAA1, DDIT4, E2F2, SLC11A2, IGFBP2, PLS1, BTRC, PTGS2, FOXC1, LDLR, CASP8, FOXP3, ANG, ARID1A, MET, EP300, CDKN1A, ELMO2, CDC42, CORO1A, ADAMTS9, IL4, LZTS1, HOXB5, RBFOX2, ACVR1, PIK3R1, RHOA, WNT3A, NCAN, INHBB, PDCD4, IL6, NCOA1, CDK16, CXCR4, SNCA, ACVR1C, TGFBI, RELA, CREB1, FOXM1, FLOT1, TAB2, FASLG, AURKB, CCL22, CLOCK, DOCK1, L1CAM, FOS, ILF2, DGUOK, S100A8, SETDB1, SMAD4, PAX3, SIVA1, KLF4, CACNB2, ESRRA, PODXL, DLC1, NKX3-1, MAPK3, RASSF2, CARM1, MALT1, TNFSF13B, MYD88, E2F1, CPT1A, LIN28A, DNMT3A, CAB39, SOX9, CDH2, IGF2BP3, RET, PLOD3, SLC7A5, CCNB1, SOD2, ATG5, PTTG1, PRKDC, CDKN1B, JUN, IL17A, FGF8, PEA15, IKBKE, RUNX1, MAPK9, PRKCZ, SMAD2, RHOC, MTA1, ARL5A, AGO4, PSMD9, CLDN10, TP73, GSR, SNAI2, ZFYVE9, CTNNB1, POR, DKK1, SFPQ, ALOX5, PIK3CB, MGMT, EIF4G1, STAT3, AKT2, GLI1, CRIM1, BRCA2, SLC6A4, FGB, PPP1CC, SMURF1, OLFM4, HELLS, TNFRSF10B, CD40, RDH10, GPD1L, SPRED1, SMARCD1, AHR, NOTCH1, LRRC59, NTF3, RNF43, OTUD7B, DLL1, ARHGDIB, PRDX3, HBP1, SRSF1, CADM1, COL1A1, RAP2A, NOS3, UBE2C, CPEB2, NCSTN, EDN1, CDK4, TAB3, S100A9, ARL2, WWP1, IGF1, BMP1, BMPR2, RAB14, MAP2K1, HOXB8, KLF2, SOX4, AIP, CDC27, LAMC1, SMAD3, NR4A3, CBR4, IL6R, SOX2, ANLN, CASP8AP2, HOXC13, SHC1, XIAP, MCM2, FADD, KDM2B, SFRP2, NEDD4L, RBBP8, CAV1, MAP3K7, ANK3, SET, PPARG, IGF2, SP1, RAB12, NCOA3, KAT2B, SLC26A3, DDAH1, ADCY9, PADI2, DET1, WNT10A, YWHAZ, HDAC4, MEN1, IL13, HRAS, CCL7, ADAM9, CBX4, PPP2R2A, ITGA11, LEF1, ESR2, PLK1, NLRC5, HOXA10, CALCR, ATP4A, SDCBP, ERBIN, ETS1, RAB24, SIRT2, NSD3, MSH2, MBD2, FZD3, FOXO1, SMAD5, ID1, SMO, TCF3, MXD1, DVL1, PTX3, TGFB3, FOXG1, PTEN, MYH2, IRAK1, PGRMC1, PRKCD, HOXA7, SOD1, RHOB, VHL, JADE1, FEN1, MAP4K4, TBK1, ZNRF3, DNAJC27, BAX, HMGB1, IRF1, STAT5B, STX16, CAMK2D, FZD6, CDK6, MMP14, MYB, MUC1, GPS1, PGR, PIKFYVE, SNX6, USF2, POSTN, CXCL2, PDE4B, MPL, CEMIP, FAF1, BMAL1, CCL2, GMNN, BCAR1, RB1, WNT7A, ID2, PRKCE, UHRF1, APOE, PRKG1, ACKR3, CBLB, FGG, CSNK1A1, PITX1, BMPR1B, CD274, STIM1, TDG, SOD3, CHUK, PAX8, ZAP70, PTK2B, SOCS3, IMPA1, GLI3, STK11, HDAC9, BNIP3L, DTL, JAG1, ING4, CDK3, SHANK2, TRAF3, TNFRSF11A, EPHA2, MSH3, GAPDH, IL1B, AGPAT2, CDKN2C, PIAS3, PDGFRA, SUZ12, MEF2D, GAS1, TNF, TCF7, HDAC2, SPAG9, JMY, OTUB1, BUB1, KDR, LTF, WNT1, INPP5D, EIF2S1, CXCL12, CSF1, IGF2BP1, ARID4B, APAF1, TREM2, VAV3, TRAF4, SREBF1, DPYSL2, ELF5, SNAI1, MDM4, PRDX6, CDKN2B, PTPN11, HPGD, GRSF1, RABEP1, SLC2A4, CCL5, RAB1B, GNAI1, BDNF, MAPK8, RIN2, STMN1, SMARCA4, SMAD1, MAP3K10, LHCGR, PLAUR, CDX2, RAB10, PTGER4, MAP2K7, WNK1, DLL4, SPRY2, DERL1, P2RX5, NTN4, IL10, RAC1, CXCR2, IGF1R, RBP2, ITGA5, SYT1, FGFR3, NF1, TLR2, PDGFB, BMPR1A, CENPF, CBL, SPARC, ABL1, AKT1, SIX2, CEBPB, ICAM1, IL18, PTCH1, DDR1, SRC, IRS1, HDAC1, NOTCH3, JAK2, PPARA, CD93, RAB13, PLXNB1, STUB1, PIM1, IMPDH2, VCAN, CSF1R, NCOR1, JAK3, ANXA1, ARF4, BCL10, TFRC, ADRB1, DYRK1A, FRAT1, KLB, ESR1, SLC31A1, SRR, YY1, MDM2, ATF4, MSH6, FGA, TP53INP1, RPS6KB1, NTRK2, FGFR1, SOCS2, FOXA1, GNAI3, FCGR2B, PDHA1, ADAM10, PIK3R2, TRAF6, KIDINS220, TLE4, ITGB3, AXL, TWIST1, RAD52, PHLPP1, RRAS, CDC25A, CDH1, CXCL10, BCL11A, PCBP2, SNCG, FOXQ1, PROX1, POU4F2, CDC7, CCNT2, GATA6, KIT, RAPGEF2, BECN1, HSPA1B, IKBKB, PATZ1, PLAT, TGFB2, RAD23B, CYP2U1, THBS1, MAZ, NOX4, POU5F1, VAMP2, CD226, SERPINH1, OLR1, HMGB2, YES1, VDAC1, MAPK14, FBN2, TNFSF11, MFN2, LAMTOR5, TCF21, DAPK2, NPNT, PER1, MMP9, TAF5L, ABCG2, MXI1, DNMT3B, ILK, SOCS6, FAS, E2F3, CLTC, WEE1, XRCC2, TGFBR1, RAP1B, TP63, GSK3B, NR2E1, RFX6, TGFBR2, POLR1H, PROS1, FXN, MARCKS, DUSP1, NAMPT, CASR, NEFL, PKP4, MAP4K3, PKD1, HES1, GDNF, PRKAB1, FSCN1, SMARCC1, ATM, CRTC1, GPR137B, HNRNPK, NLK, GJA1, NOB1, TIMP2, EHD2, GRIA2, CTCF, CAMK2G, PHLPP2, BACH1, LIF, PTPRO, CCND2, CYP2C19, STAT6, TP53, PIK3CA, ICOSLG, MMP7, UGT2B17, TRAF2, STAT1, LRIF1, CIAPIN1, P4HB, PIAS1, DYRK2, EED, NANOG, CASP3, PTK2, VEGFA, FGF2, COL3A1, YWHAG, EGFR, CCNT1, CCND3, MTOR, ERBB4, ITCH, PDGFRB, SKI, UBE2N, PRKCH, HOXB7, LPL, MAPK7, BRCA1, BCL2L1, FZD5, RGS2, HDAC8, IGFBP3, TRAF7, PDIA3, NR1H4, ROCK1, SEC24D, OXTR, BCL2, INPP5F, REST, CCL1, BMP2, TET1, TIAM1, EIF4A2, BCL6, NMI, FBN1, ERN1, ARHGEF2, ULK1, TRADD, CXCL5, PIM3, PTHLH, NTRK3, TNFAIP1, CCL20, ROBO1, ENG, RAB27A, EGF, SMAD7, RASGRP1, MECOM, GREM1, EYA1, RUNX3, MMP1, REL, TRIM11, CDK1, SMC1A, PPP1R10, SOCS1

Column: mmc5.xlsx-TotalGO-Unnamed_60
Caption: Multimedia component 5
Genes (675): HMGB1, GDNF, MRE11, TRAK1, TP73, FBN1, NR1H4, CUL2, PAPPA, KDM4A, BUB1, ROBO1, MAPK3, LEFTY2, CCNF, TLR7, SMURF1, CYLD, ATF4, CHUK, PARD6A, CCDC88A, APOB, BSG, GAPDH, APOA5, NTRK3, SLC1A2, EZH2, HDAC8, ABL1, RTN4, PRKCD, VDAC1, LAMC2, ERCC2, CD1C, SFPQ, PDGFA, HOXA7, CCNT2, PPARGC1A, NAIP, NEDD4L, CYP11B2, CXCL10, RDH10, LHCGR, IGFBP2, PADI2, GSK3B, TIAM1, GRB2, APC, MET, PPP1CC, HES1, BCAR1, TGM2, CD24, IGFBP5, E2F6, SAMHD1, RHOB, SMAD3, PPIB, PAX3, FBXW7, BMPR1A, HPGD, PROS1, NFKB1, DDIT4, L1CAM, MYBL1, GREM1, RAD51, NPC1, CTNNB1, MAPK7, KDM6B, EPHA2, GDF5, COL10A1, EYA1, CARM1, NOX4, TNFRSF11A, TWIST1, RBBP4, PRKACB, IGF1, CDKN1A, ICAM1, ID2, MSH6, FASLG, GADD45A, SOCS1, BAX, IRS1, COL1A1, PPP1R10, TBPL1, SLC2A1, LIN28B, SOX4, SRC, SIAH1, MEF2A, RPS6KB1, DET1, DNMT3A, WNT3A, CPEB3, FANCA, NOD2, PTGS2, PPIF, E2F5, NR4A3, GPNMB, IGFBP3, ANK3, RXRA, PDCD10, FOXP1, PTPRO, TCF21, KSR1, KDR, RAB1B, MAP2K3, PEA15, CCL22, NOTCH1, VHL, GSR, BRMS1, XIAP, IL18, HMGA1, ETS2, SECISBP2, ERBB4, ACSL4, BASP1, RORA, CSF1, CAMK2D, PKD1, RAB27A, IL1B, CBL, ATG5, CASP3, ATG4B, NAV3, EGFR, IRAK1, RASGRP1, SNX6, GLUL, MORC3, MYC, PAM, ZEB2, SMAD7, TFRC, GRM4, E2F1, FLI1, ADAM9, CDKN2B, CTNNBIP1, DUSP1, PALS1, TNFSF12, PTX3, CCNA2, PON1, CD8A, CSF1R, KIT, GABARAPL1, TRAF7, HADHB, LIN7C, ABCB1, FRAT1, PBX1, ARHGEF2, MAP4K4, RBBP8, GCM1, PDGFRA, FGF8, DVL1, ERBIN, ZFP36, ITGB1, ADRB1, BCL2L1, PTK2, IMPDH2, VEGFA, JAG1, IMPDH1, JAK2, ITGA6, CCNE1, FOXO1, CDC42, ITGB8, NET1, PCNA, MXI1, MYADM, VLDLR, TNFAIP1, SYK, MDM4, BRCA1, CEBPB, IL10, KLF2, SIX2, HMGA2, TFAP2A, SNX19, ATG4D, PBRM1, PKD2, IKBKB, SMAD1, MAZ, UBE2N, CDC25A, TNFAIP3, FOS, DR1, ENG, TBXA2R, RAF1, CXCL2, CCNT1, SKI, MAPK8, MAF, RAB14, JAK1, VIM, FAF1, THRB, POMC, CD40, HOXB8, IL6, RAP2A, BDNF, HIF1A, PIK3R3, UCP2, MMP2, VAV3, RNF43, LATS2, JADE1, FOXA1, SPRY2, TRAF2, TSHZ3, FGFR1, SLC39A8, NANOG, ROCK1, PA2G4, PRKAB1, PTPN11, IFNB1, HUWE1, HDAC9, RAPGEF2, PGR, BMPR2, CAB39, NR0B1, TOPORS, CDH2, FOXM1, SOD2, TRAF6, MAP3K10, HOXB7, CDKN1C, PRKCZ, PDGFRB, MTDH, PRDM1, TNK2, SNAI1, NTN4, SMARCC1, VSNL1, AKT1, CCL2, EIF4G1, ING4, ARNT, JMY, GNAI1, BID, IFITM5, RAP1B, WT1, SH2B1, PIK3CA, FOXP3, TGFBR1, EGF, PTEN, TGFBR2, CCN2, MSH2, HOXB5, LEF1, CD68, INHBB, CLU, PLK1, ATAD2, IFNG, CDKN2A, HMGB2, EEF2K, FOXC1, BIRC5, BMP6, OSBPL6, FOXO3, PTPN2, FLOT1, PICALM, SLC26A3, AMFR, RBL2, SUZ12, NCAPG, DGUOK, STK4, MALT1, EPHA5, PEBP1, HNRNPU, PIK3R1, RELA, IL4, ILK, NCOA3, BCL2, BMP7, TRAF3, IL32, SEMA4D, ITCH, VAMP2, NFIB, COL5A3, ALOX5, HOXA5, GSTP1, NCOR1, INPP5D, TICAM1, COL4A2, HDAC4, MAP3K7, S1PR1, PAX8, TP63, CRKL, NEFL, ATR, CHD4, DOCK4, TNKS2, PIK3CG, ATXN1, ONECUT2, RB1, AMOT, DERL1, GNAI3, ANG, MMP14, WNT10A, IDH1, ACTG1, PIKFYVE, STK11, MAGI2, PROX1, DNMT3B, PIK3CD, PTGER4, ZAP70, DLL1, RHOA, EDN1, CPT1A, RFX6, HNRNPA1, ERN1, TRAF4, INPP5F, BCL2L11, MCAM, MEPE, NARS1, PRKAR1A, PIK3CB, CCNB1, DKK1, SLC16A1, STAT1, P4HB, MMP3, LASP1, JCHAIN, PTPN1, CRIM1, DHX40, NEO1, BMAL1, CTBP1, BCL11A, ARPC3, FZD3, FGA, E2F3, NR1H3, MTOR, AKT3, FEN1, MLH1, TNFRSF10B, BTK, MEF2C, H2AX, FGFR2, LOXL2, GLI1, AHR, ERBB2, SET, USF2, PTK2B, TET2, LIF, PIM1, UBE2A, ALCAM, KAT2B, TERF1, GJA1, CCR6, CASP8, PAK1, BNIP3, APP, STMN1, NBN, NRP2, MXD1, MBD2, PRKDC, UBA7, PRKD1, SIRT2, ANXA1, PXDN, POU5F1, IL33R, SMO, JAK3, MEIS1, ACVR1C, SOX7, TFPI, NCKAP1, TNF, TAF10, WNK1, DUSP10, LRP6, FXN, VMP1, NR2E1, DMD, BCL2L2, CYP2C8, LDHB, TIMP1, SOX6, ATP4A, ARFIP1, EI24, LDLR, MAP3K8, NTRK2, TICAM2, MAD2L1, FADD, JUND, ECM1, EP300, ACVR1B, RRAS, FGF2, GATA6, ATM, WNT1, SPARC, HDAC6, MITF, SDCBP, JUN, YY1, TIMP2, TNFSF10, SLITRK1, CYP2U1, S100B, NR4A2, IL6R, MTA1, CAV1, SFRP2, FOXO4, AXL, SMAD2, PROP1, PIAS1, EFNA3, EXOSC2, NOTCH2, CTCF, ADAM10, MEN1, S100A9, THBS1, ITGB3, RASAL2, IRF1, MYH2, RAD21, PRKAA1, HNRNPD, AKT2, ZIC3, AR, SLC6A3, RASA1, IGF2BP3, RAB11FIP1, KRAS, WNT4, PTCH1, SEC24D, WNT7A, METTL3, GLI3, MYB, BGLAP, SMAD4, S100A8, CD276, ID1, FZD7, TLR4, SOX9, STAT5B, LGALS9, SPP1, FRZB, TP53, NOTCH3, CDK6, SOD1, PDCD4, CXCL12, MDM2, LTF, ARID1A, RAB12, MAPK14, MUC1, MT-CO2, FKBP1B, ANXA2, ESR1, ECHS1, FHIT, STOML2, ABCB11, ARHGAP5, RAB10, DOCK5, MAP3K9, TLR3, SRF, FLOT2, CAPN6, HLA-G, PSME3, IL25, MECP2, OTUB1, FAS, TGFB1, KLB, PTBP3, POU4F2, AXIN2, CXCR2, NMI, TLR2, BCL9, PRKCE, GATA3, PRKCB, TNIP2, CREB1, NKX3-1, IL11, IFT88, TBXT, STAT6, MMP9, LAMC1, PTHLH, RHO, SRGAP2, CDK1, SLIT3, PPP2R5E, HDAC2, SNAP25, TGFB2, ARID3A, FGB, UBE2C, NFATC3, STAT3, RND3, ESRRA, NF1, PLAU, ACTR2, TF, MAP2K1, CACNB3, CCR1, SIRT6, FZD6, COL4A1, BRAP, PDGFB, TFF1, VPS18, BCL2L10, TCF3, MAP2K7, IL17A, KIF23

Column: mmc5.xlsx-TotalGO-Unnamed_61
Caption: Multimedia component 5
Genes (673): TFRC, BDNF, RAC1, ACLY, TGFB1, ACVR1, PRKCE, TREM2, ARID4B, ANK2, KCNN4, SPI1, NEFL, PDGFA, SMAD4, RBP2, CBLB, MAPK3, FOXF2, CCNF, BCL11A, PTPRD, IFT38, PRKCH, DEFB1, ARF4, CCNA1, NANOG, LPL, SCAI, SFPQ, WNT3A, BECN1, CREB1, PRMT5, SEL1L, PTK2, LLGL1, AKT3, SPP1, UBR5, LDLR, EPAS1, RORA, NOTCH2, COL1A2, DACT3, TET1, MEF2A, NLK, WT1, CTCF, NPC1, CREBZF, IFNB1, RHOA, BRCA2, P4HB, CTNNB1, MECOM, IL4, PPARG, RDX, ITPR1, MDM2, PLS1, TBPL1, ARHGEF2, ARIH2, ADAR, GNAI2, SDCBP, FSCN1, MAPK8, GPD1, VPS4B, CCND3, HOXB7, BMI1, PIK3CD, FXN, INSIG1, PHLPP1, NR3C1, MPL, CDC7, RAB24, NRAS, PARD6A, PTGER4, SKP2, POSTN, PPP2R5E, ADCY9, PROX1, PRDM1, ETS1, TNFAIP1, RASGRP1, ANAPC1, RFX6, HIPK1, CRKL, CXCL2, NTRK2, PRKDC, MASTL, S100B, IMPDH2, FOXN3, KDM2B, BAX, MITF, CDK19, EGR2, YES1, ALCAM, GRIA2, CCL5, GLUL, TRAF2, CDK2AP1, PCK1, WEE1, EDN1, FOXO1, PKD2, CCDC88A, TCF21, FOXO4, H2AX, DYRK1A, CCNT1, CXCL12, MSH2, DAB2, TBK1, P2RX5, S100A8, ATG7, FBXO11, PRKCB, INPP5F, NEDD4L, HPGD, DOCK5, ACTG1, SLC6A4, PLK1, ICAM1, SNAI1, BMP7, DYRK2, ATXN1, ROBO1, NOD2, PPIB, PIK3CA, PKN2, MAP3K5, NAMPT, MAP2K1, SERPINE1, MAP3K7, PRKCZ, GPNMB, GJA1, TACSTD2, EPHA2, CDK16, PCGF2, NEO1, IL6, DMD, RXRA, LEF1, CCL2, UBE2A, NCOA1, INPP4B, IRF1, TNFSF11, LRP6, STAT5B, RCOR1, XIAP, FAF1, STAT6, FGFR1, SOCS3, FOXC1, TXNIP, DAPK1, DNMT3A, EI24, ATG4C, CXCR4, SLC1A2, CCNB1, RASSF2, IGF2BP2, PPM1A, CAV1, SLC11A2, IL18, PRKD1, HMGB2, ANXA1, TAB2, PDGFB, BCL9, INPP5D, WNK1, BMAL1, RPTOR, ACKR3, ATR, BMPR2, MYH2, TLR3, SOX9, TLR2, AURKB, IRAK1, MMP9, SMAD2, STAT1, NTF3, CSF1, ILK, GSK3B, IQGAP1, CCNE2, PTBP3, TIAM1, ATF4, PTPN11, MALT1, SRF, PLXNC1, TOB2, LOXL2, TGFB2, BUB1, KIDINS220, WNT4, IL13, CDK4, BRD7, PRKAB1, VMP1, CAB39, IFI27, CBL, LATS2, NR4A3, SETD2, SDC1, MLH1, IKBKE, NFKB1, EIF2S1, POMC, STAT3, TRAF7, NODAL, OLFM4, DET1, ZFP42, PIK3R1, TNFAIP3, FGF2, MYLIP, LAMTOR5, DNMT3B, TNF, BTK, RAB14, RHOBTB1, CADM1, POU5F1, JAK3, CDKN2C, ST7L, RAF1, CYC1, PON1, ABL1, IMPDH1, SERPINI1, POLR1H, GPC3, BCL2, WNT7A, IRS1, VPS18, TWIST1, PAK1, TFEB, GPD1L, SSX2IP, CASP3, IGF1, COL3A1, TBC1D8B, DPYSL2, EZH2, PLAUR, BNIP3, FOXA1, MYO10, CYP11B2, HLA-G, HTR1B, STK11, TRAF6, CLTC, CLCN3, BCL6, AGO2, RET, MTOR, NR4A2, UQCRFS1, S100A9, TIMP3, TSHZ3, ADAM9, GPR85, CDKN1A, EGFR, FBXW7, SMAD7, SMAD1, TICAM1, ERBB4, SMAD5, PPARA, HDAC4, MYCBP, HDAC1, FZD3, HNRNPA1, AMFR, PTGS2, L1CAM, LRP1, PAX8, CIT, RASA1, TF, AR, GREM1, BMP6, PRKAA1, VAMP2, PIM1, SHANK2, CCNE1, GATA6, CDC42, MBD2, ABCG2, PPARGC1A, AHR, ADAM10, PDE4B, ERBB2, NFATC2IP, JARID2, FGG, BCL2L10, RAB13, DKK1, TRIM24, TCL1A, INHBB, TNKS2, ULK1, ID2, HES1, PIKFYVE, NUMB, SLC2A1, TFPI2, SYT1, HIF1A, FASLG, KLF2, IL10, AGPAT2, CCNG1, PTCH1, WNT10A, ACTR2, TP73, DHFR, NPNT, SOX7, CORO1A, USP13, CCL7, CRIM1, DTL, BTG1, YWHAG, SLC5A5, KLF4, CNR1, DDR1, G6PC1, FGA, CTBP1, ADAMTS9, JAG1, SIRT2, EFNA3, PDCD4, PATZ1, CAPRIN1, KDM4A, DNM1L, GMNN, UHRF1, CD40, MYCN, CYP19A1, SUFU, MAPK7, TBXA2R, STUB1, PTP4A3, SEMA4D, GATA3, KDM6B, COTL1, DUSP10, FOXO3, HOXB5, BRCA1, FANCA, KDM5B, TNFRSF11A, TP63, ARHGEF19, HNRNPU, CASP8AP2, GSTP1, PSME3, RB1, RAP2A, CA2, ZFPM2, SOX4, EED, ILF3, ELF4, FLOT1, MAP3K14, GPC5, PRKCD, IL1B, FAS, VLDLR, TNFSF10, YAP1, TRAF3, BMP2, UCP2, AXIN2, ENG, DLL1, CDH2, NAIP, LDHB, COL5A3, STMN1, ADRB1, TRAK1, COL4A1, TIMP2, CEMIP, NMI, ING5, UBE2N, HDAC2, ATG4A, ARHGAP5, JUND, BGLAP, SNX6, STOML2, CCR6, NFIB, CD93, KIF23, CYLD, CRTC1, ALPK2, JADE1, CD44, DNAJC27, FOS, FOSL1, BBC3, ROCK1, SLIT3, SPRY2, CASP8, TP53INP1, NKX3-1, RNF2, DLL4, DOCK4, CCL1, APOB, SOCS1, CDKN2A, FZD5, FOXQ1, TRIM11, ESRRA, TBXT, REST, DAXX, JAK1, LIN28A, MSH6, CSF1R, LGR4, MAP2K7, ANG, PIK3CB, FGFR3, PTEN, CD226, PRKG1, TLR4, JUN, TNFSF13, BSG, KLB, GDNF, HIPK3, SMAD3, RPS6KA4, RBL1, PIK3C2A, MRE11, CDK6, EYA1, UBE2I, SEC24D, ANLN, HBP1, UBQLN1, CD1C, IGFBP5, RAB10, EIF4E, HMGB1, TNIP2, DEK, FGFRL1, EPHA5, IL33R, MAPK14, KDR, DOCK7, LGALS9, ANK3, RHEB, YY1, PAM, MYD88, BNIP3L, PTPN2, PIAS1, THBS1, CDK2, RAB5A, ARPC5, IL17RB, SAMHD1, SERPINH1, FZD6, BMF, JMY, MEN1, PGR, NOX4, MTA1, TLR7, PPP2R1B, OSTF1, CTHRC1, APP, RAP1B, PSAP, BCL2L11, EGF, IL11, KCNH2, MMP24, PIK3CG, CHUK, IL12A, RECK, AXL, MEF2C, HOXA7, PLOD3, MFN2, VDAC1, HRAS, ITGA5, PHC2, MXD1, XRCC5, TP53, KIT, TGFB3, ARHGAP12, DKK3, PADI2, SLC6A3, ARID1A, E2F1, DVL1, CYBB, FZD7, NOTCH1, LTF, IFNGR1, SLC2A4, CCNT2, RAPGEF2, THRB, PURA, MUC1, SNCA, CUL5, GNG13, RIN2, MAP3K10, IGF2, HMGA2, CCR1, MEF2D, ANXA2, ING4, MAP4K3, LAMP1, SNAP25, RELA, IGF2BP3, SOCS2, FMR1, AKT1, BTG2, CDKN1B, KCNH1, RORC, HDAC6, TSG101, PLAU, GNA13, FGFR2, KDM3A, FGF8, SMO, PTK2B, MYB

Column: mmc5.xlsx-TotalGO-Unnamed_62
Caption: Multimedia component 5
Genes (645): TP53BP2, STMN1, ATXN1, ABL1, ANK2, ERCC2, MUC1, MCM8, INPP5J, CXCR2, ATG7, NR1H3, TBXA2R, PIK3CG, IRS2, GPD1, ATG5, PIK3C2A, SLC11A2, JAK3, WT1, HDAC4, FURIN, ZFYVE9, IL25, SNCA, CXCR4, LAMTOR5, CDKN1A, MRPS27, BMP7, KDM2A, DERL1, PROS1, OTUD7B, GJA1, CCN2, CCL20, RNF123, SPHK1, PPP1R10, PCK1, SRGAP2, CAMK2D, MARCKS, SDC4, CDKN1C, BCL2, RAB10, YY1, ROCK1, FOXQ1, TNFRSF11A, ABCA1, DKK3, SRC, HIPK1, IGFBP5, PARD6A, CPEB1, PIK3CB, MEF2A, RUNX1, EIF4A2, SULT2A1, NKX3-1, NR3C1, BMP6, ZIC3, GFRA3, NDST1, BCL6, FGB, SIRT6, NOTCH3, CAB39, RPS6KB1, LOXL4, GRIA2, ID1, HMGB1, SOD1, RAB11FIP1, H2AX, GLI3, CASR, RAD21, IFITM5, PKNOX1, FOXP1, PPARG, ITGB1, WNT3A, FGF8, HOXB7, NTRK3, CCNE1, IGF1, VAV3, FOXA1, PRAP1, CCNA1, RHOA, GPS1, LAMP1, LTF, SOCS1, ZAP70, RHOB, EPHA2, STK4, NFIA, TGFB3, CCL5, DND1, MAP3K1, WNT1, BMPR1A, SETD2, CYP19A1, JAG1, PKP4, SEC24D, INPP5D, NCSTN, SEMA4D, DOCK1, NARS1, ESR2, TACC3, TCF7, E2F2, PDE4B, JAK2, PTPRO, NRP2, ADRB1, CREG1, TBK1, GALNT7, HK2, ADAM10, CYP2U1, CARM1, NR4A3, HOXA7, FOSL1, CASP8, TLR2, MMP9, KREMEN2, VHL, MDM4, PPARGC1A, HMGB2, FGFR2, GATA6, EGFR, ILK, PRDX3, RORA, CDK16, TP63, SLC2A4, ARID4B, SMAD7, TP53, BCL10, GRB2, IL13, RAB13, TCF21, CD44, PAK2, AURKB, VLDLR, COPS8, S1PR1, TIMP2, POR, NEO1, SMAD4, MEF2C, MLH1, IGF2BP2, EHD2, ATM, MMP14, CLCN3, CACNB3, MECOM, NFATC2IP, NCOA3, ACVR1C, MAPK8, MYCN, CLDN10, CARD11, STUB1, CBL, ARID3A, MDM2, UBR5, S100A9, PLXNC1, BECN1, BAP1, HES1, MECP2, EEF2K, TIMP3, PRDX1, GSTP1, MEF2D, ARPC5, MFN2, TNF, ICAM1, PTGS2, MET, HDAC9, CDK2, CCND1, TBC1D9, NTRK2, WNT4, PIAS1, PTCH1, ITGB8, APOE, TRAF3, EZH2, KIT, PDGFRA, NOTCH1, TYMS, MCM2, KRAS, DNMT3A, NFKB1, ARHGEF2, TWIST1, PHF14, IKBKE, HECW2, CSF1R, ATG9A, PRDM1, DNMT1, PRDX6, BBC3, RAB14, SOCS4, POSTN, RPS7, NOS3, HOXC13, LIMK1, GPC3, TBXT, PTEN, NOTCH2, HTR1B, NAV3, SDCBP, RAP1B, ARL6IP5, CDK19, DOCK7, ACTR2, SMAD3, TRIM71, MTA2, KMT5A, HOXB8, DEFB1, RFX6, CDH1, MAPK14, MED13, CNR1, HLA-G, MYADM, IL33R, PAX6, IRF1, SELE, EN2, PROX1, FOXC1, FANCA, MTDH, CCL22, MAP3K10, AXL, CCN1, NOD2, SRR, RHOC, FCGR2B, PODXL, MGMT, CHEK1, PTPN2, ID2, IGFBP3, STAT3, BTG1, DDIT4, ERBB4, TSHZ3, ARF4, KLF13, APC, GAPDH, UBQLN1, RXRA, IL1B, MAPK9, DMAC2L, PRKCD, SPI1, CAV1, ANAPC1, PIK3R2, GNAI2, MYC, YWHAG, SFRP1, MTA1, ITGA6, MATR3, APP, JUNB, FBXO8, BCL2L1, EGR2, SOX6, PLOD3, LEF1, FOXO3, CD93, BMPR2, ANXA1, KIF1B, VPS35L, GDF5, RHO, TNFAIP3, TAB3, IL18, IL4, YOD1, PRKAB1, EIF4G1, CASP3, FADD, CYP7A1, IFNG, EP300, MYD88, ATF4, RBBP4, TNFSF12, YAP1, NOX4, ABL2, TNKS2, CD68, POU5F1, SRF, PIK3CD, JADE1, AKT3, RAPGEF2, ATF3, AGO2, IL11, CXCL8, GNAI3, S100B, THBS1, CDKN2A, ITGA5, MCC, HDAC6, BID, RAD23B, SRGAP1, FLOT2, S100A8, CDC25A, MMP24, FYRD1, CLU, AGTR1, XRCC5, EDN1, BMP2, INHBB, HNRNPA1, PIK3C2B, CCL1, BRCA2, TERT, NTN4, PRKCH, MAP4K3, PAK1, CD274, MAGI2, MAP2K7, LGALS9, SMAD2, KCNH1, AKT1, CAPNS1, ACTG1, CTNNB1, FASLG, SNAI1, UBE2N, GNAI1, ATR, RELA, IGF2BP1, KDM2B, MAPK3, JCHAIN, RTN4, PTK2, DVL1, NR2E1, SMO, PKD2, CSF1, PLAUR, RAP2A, GREM1, SYT1, DHFR, CCNF, THRB, POU4F2, DLL4, WNT7A, ERBIN, ANLN, RB1, IKBKB, MAZ, BAX, IRAK1, DUSP10, COL1A1, ERN1, NCAM1, RASSF5, PRKCZ, ITCH, SCAI, CDX2, LHCGR, ITGB3, TRAF6, CDK4, ZNF513, MASTL, TAF9B, SPRY2, PIK3R1, MMP3, APOB, MAP3K8, HSPA1B, MEN1, RAF1, PRKDC, UBE2A, VEGFA, RRAS, VSNL1, NR4A2, E2F1, SFPQ, SHANK2, FOXG1, RNASEL, HNRNPD, PRKCE, NAMPT, FGF2, TGFBR2, TGFB2, KCNN4, PTPN11, ERBB3, MPL, SMURF1, PIK3R3, RCOR1, MAP3K14, ANG, GADD45A, PDLIM7, PAM, RBBP8, SIRT2, PMEPA1, RPIA, DLL1, FZD5, GDNF, SOX9, CDKN2B, CAPRIN1, MFAP4, HMGCR, MCAM, LRP6, BTK, STC2, JUN, LDLR, WNK1, BMAL1, NCKAP1, STAT5B, FOXO1, MMP15, HIF1A, SOX4, RGS2, TIAM1, PLAT, MSC, RBP2, SH3PXD2A, CDC7, CRTC1, CCNG1, IL10, CD24, IGFBP2, KLF4, VAMP2, CBLB, TSG101, RET, BMF, NEDD4L, NODAL, DUSP1, ALOX5, YWHAZ, PDGFA, LOX, MAP4K4, GNG13, IL6, HOXA5, DNAJC27, CPEB2, CCNT2, RAB5A, TGFA, IL17A, BDNF, ITPR1, HRAS, UBE2I, CHD4, SCARB1, TFPI, DYRK2, GATA3, ULK1, ZEB2, KPNA4, RNF2, MXD1, TRAF4, DDAH1, FBN2, TGFBR1, MEOX2, PRKG1, RARB, PIK3CA, FGA, PDGFB, PRKAA1, FAS, RAB15, CHUK, MSH6, FZD7, ACLY, RASSF1, CEP41, PRKCB, MMP2, PPM1D, GSK3B, FOS, MYH2, CYLD, STK11, FBN1, KAT2B, BTRC, RORC, ZFPM2, NBN, CCND2, NASP, CPT1A, MMP16, AHR, SMARCC1, BCL9, JUND, LIF, NRAS, NF1, TAB2, PKD1, MAPK7, DOCK3, SKI, SMAD5, SNAP25, ANKH, LGR4, PRKACB, KRT5, PTGER4, DKK1, TOB2, NKD1, SYK, VCAN, PTK2B, SP1, CDC42

Column: mmc5.xlsx-TotalGO-Unnamed_63
Caption: Multimedia component 5
Genes (650): BCL10, PTX3, COL3A1, HOXC13, HK2, TAP1, FZD7, MSH6, MN1, CDKN1A, RAC1, ARID1A, TNFRSF11A, TJP1, MAPK14, MPL, BNIP3, IGF2BP3, DAPK2, IGF1, IL34, TBXA2R, MTPN, ELAVL1, DDR1, CALCR, SMAD3, PRKG1, BMAL1, CEBPB, HDAC9, CCL5, MLH1, EIF4G1, CCNT2, LAMP1, VPS18, JAK2, CSF1R, PLXNB1, HNRNPU, PLAT, LEFTY2, PAX8, SH3GL2, NOS3, CYBB, CORO1A, NCOR1, TBXT, NLK, LAMC2, ITGA11, CRIM1, PTK2B, IGFBP3, USP14, STAT5B, JUN, SOCS6, KDM4A, CDH2, REV1, PKIA, NEDD9, ARHGAP5, ATG12, DAXX, ATR, OXTR, DAPK1, PRKCH, PAM, CNR1, TLR2, WEE1, BMPR2, SNCA, DLL1, AMOT, AXIN2, HRAS, KLF2, CTCF, BTG1, MAZ, PIK3C2A, TXNIP, FOXP1, ITGB8, FMR1, SMAD4, MAP3K8, ITCH, PRDX6, THRB, PRP4K, USP13, DDAH1, SDHD, FOSL1, NPNT, SNAI1, RASA1, CCDC88A, PTTG1, HDAC6, FOXO1, BCL2L11, INPP5F, SMAD2, RARB, MMP24, MYC, BRAP, MAP2K3, ZNRF3, ACVR1B, CEP41, IL13RA1, PTPRO, PRKCZ, IGFBP5, S100A9, PTP4A1, PA2G4, SERPINB9, PDLIM5, ISCU, PTGER4, MGMT, PIK3CG, ALDH5A1, COMMD1, CDKN1C, GSK3B, NMI, MTFP1, FURIN, SUFU, TGFB2, SETDB1, CCNE2, SYT1, TP73, MYH2, DDIT4, NRAS, HTR1B, POU5F1, TRAF7, YES1, CBL, AIP, BCL6, NKD1, LTF, TYMS, PDCD10, EPHA5, PRKCE, ACTB, POU4F2, RELA, MAPK9, GREM1, BRPF3, DNAJC27, PIK3CD, HBP1, HMGB2, CKAP5, SYK, SLC33A1, TGM2, MCM3, RHOA, TTF1, HDAC1, PAK2, ATXN1, COPS6, GRSF1, PRKCD, ITGB1, SIVA1, GSR, TNFAIP1, EEF2K, SLC2A1, NR1H4, HIPK1, DLL4, RAB11FIP1, MYADM, RCOR1, TPM1, SETD2, CREG1, PSME3, YAP1, SLC6A3, ACLY, TP53INP1, PTK2, FKBP1B, BCL2L10, EIF2S3, NR2E1, TGFB3, E2F1, PAK1, RBBP8, PPM1D, EYA1, ACVR1, HUWE1, PIAS1, ITGB3, RAB5A, CYP7A1, PSMD9, PER1, SHC1, CCR6, BSG, RAP2A, EGR2, SFRP2, REL, ID1, LAMTOR5, PPM1A, ROBO1, SIRT2, IL18, ILK, AGPAT2, CDK16, CD40, CCND1, STK11, ARHGEF19, UBE2C, POMC, FGG, SMURF1, RAD50, TNFAIP3, SLC1A1, IKBKB, WNT3A, MAD2L1, ANK3, AGO1, CCL20, HNRNPK, POSTN, PTPN2, JAK3, TCF7L1, GAS1, YWHAG, IQGAP1, BECN1, PKD2, IGF1R, SGPL1, KLF11, RRAS, DNMT3A, VAV3, VEGFC, LEF1, CD44, ERBB3, KIF23, KDM3A, BNIP2, APC, TGFBR1, TSHZ3, CASP8, CCNB1, SMARCA4, TNFSF13, LOX, PIK3CB, MEN1, TP63, N4BP1, TSG101, MTDH, CDK6, CPEB3, UBE2N, ALCAM, MYO10, XPA, FSCN1, NOD2, MBD2, PAK4, EIF4A2, TCF3, FOXO3, RICTOR, NTF3, MAP4K3, PPIF, FGF7, SREBF1, RTN4, IL12A, NFIB, MCM2, VEGFA, VHL, MMP7, DICER1, SNAI2, TRIM71, RASGRP1, CDK4, CBX4, HMGCR, JAG1, NBN, THBS1, KDR, PTPN11, EP300, PTPN1, SATB2, AHR, MFN2, OLR1, FGB, CLCN3, CDK8, MET, NOTCH1, APOE, RPTOR, NANOG, PALS1, RNF123, SPRY1, NAIP, INHBB, SRGAP2, FOXO4, SMAD7, LGALS9, STAT6, TCF7, S1PR1, FGFR2, EPAS1, CD226, BMP6, WNT4, FMOD, FOXA1, CDC7, EGLN3, GNA13, DOCK1, RERE, IL10, INPP5J, ABL1, CYP2J2, PRKAA1, IRS2, ANO1, RAB10, NCSTN, ERCC8, NR5A2, AKT1, HMGB1, IL4, ENG, IL6, SEL1L, EGFR, STAT3, RHOB, MYB, PCBP2, KIDINS220, HOXB5, PTGS2, E2F2, KMT5A, PHF14, NABP1, CDK1, SOCS3, DTL, RAP1B, FOS, DUSP2, IMPDH1, SMC1A, ARF4, PLOD3, BBC3, RNF2, KCNH1, TBPL1, NR0B1, NET1, MAP4K4, DMD, PTCH1, SFPQ, APOC3, SLC2A4, CDKN2A, YY1, MTSS1, FGA, CHD4, WT1, EIF4A1, CTNNB1, APOB, IMPA1, CASR, MEF2C, PDGFRB, JUND, DERL1, NODAL, MECP2, GNAI1, PDGFA, RET, FBXW7, TCF12, STC2, GADD45A, HES1, FGFR1, RORA, ACTG1, DAPK3, HOXB8, MTOR, ANAPC1, IMPDH2, TUSC2, IKBKE, BACE1, TLR4, PADI2, CCNL1, NFATC3, DOCK7, SPARC, SOX9, STUB1, FHIT, NLRC5, ERN1, HIF1A, SPI1, CARM1, ATM, BMP7, GATA3, XRCC5, BAX, AR, CAMK2D, MMP16, SDCBP, FGF2, COL5A1, PRKAR1A, KIT, PPARGC1A, TNKS2, PCNA, SMARCC1, PIK3R2, LRP1, IFNGR1, NF1, GNAI2, PDE4B, ITGA5, PCGF2, TIA1, CHRM1, BCL2, PROS1, DOCK5, MAP3K7, MRE11, AKT2, CBLB, ESR1, FASLG, WNT1, METTL3, TBK1, TNFSF13B, IL11, KLF4, UQCRFS1, S100B, TRAF6, NDST1, WASF3, TNF, PIK3CA, HPGD, WNT7A, PPARA, PPARG, NR1I2, SRF, HOXA7, BTRC, TRAF2, PPP1R10, EHD2, COL1A1, MAPK3, CCL2, NEFL, TACSTD2, ATF4, ADAM10, KCNN4, SOX6, ACTR2, BUB1, APOA5, SPP1, TAF5L, AIFM3, NAV3, GJA1, BCAR1, CCN2, ZAP70, UPF2, RAF1, BGLAP, CCNE1, PRKACB, MICA, MAGI2, ERCC2, USF2, CHUK, ZFPM2, ALOX5, MAP3K5, TNFRSF12A, ANG, IL1B, L1CAM, ARHGEF2, NOX4, CAPNS1, PARD6A, CASP3, PROP1, ITPR1, FBXO11, PRDX3, IFNB1, CDC42, ING5, H2AX, ROCK1, CCNA2, ICAM1, IRS1, HMGA1, GPC3, YWHAZ, MEIS1, ID2, CPEB4, EPHA2, SNX19, IL33R, BCL9, PEA15, NFKB1, PICALM, ATG5, SRC, SHANK2, CREB1, XRCC2, CLU, SIX2, PTEN, LIMK1, TWIST1, RBL2, GLI3, LRIG1, APP, CTNNBIP1, KAT2B, MEF2D, ARIH2, PPP1CC, COL4A2, DVL1, IRAK1, BMP2, ELF5, SRR, HDAC4, PRDM1, LRP6, ADAR, KRAS, STOML2, MALT1, JUNB, TF, ERBB4, UBE2I, NTRK2, SMO, MECOM, SOX4, DGUOK, NR4A2, TIAM1, TNFSF11, PRKD1, SFRP4, MAP2K1, RAPGEF2, DNM1L, SEMA4D, GPNMB, SLC22A3, PDGFB
